Paper: PMC13618234
Source: Rummagene, which extracts columns of genes from supplementary tables. Genes are given as human symbols even where the study used another organism, and not in the table's order.

Column: ijbsv22p8074s2.xlsx-Magma_genes-Unnamed_9
Genes (394): A3GALT2, ABT1, ACP2, ACVR1B, ADAM12, ADARB1, ADCY2, ADGRL3, AMIGO3, ANKK1, AP3B1, APEH, ARB2A, AREL1, ARFGEF2, ARHGAP1, ARHGEF25, ARIH2, ARVCF, ASCC3, ASIC2, ASTN2, ASXL3, ATF6B, ATP1A3, AVIL, B3GLCT, BAD, BAG5, BAHD1, BANK1, BAZ2B, BCHE, BPTF, BSN, BTG3, BTN1A1, BTN2A1, BTN3A2, BTN3A3, C17orf58, C3orf62, C6orf15, CABP1, CACNA1C, CACNA1E, CAMKV, CCDC71, CCDC87, CCDC91, CCS, CD40, CDH13, CDH18, CDH9, CDHR4, CDK4, CELF4, CHADL, CHML, CIMIP7, CKB, CLOCK, CLP1, CNOT4, CNTN5, CNTNAP5, COA8, COP1, COQ8A, CPNE8, CRB1, CSE1L, CSMD1, CSMD3, CTNNA2, CTNNA3, CTNND1, CYP27B1, DAG1, DARS2, DCC, DCDC1, DDB2, DENND1A, DENND1B, DLST, DND1, DRD2, DYNC1I2, EEF1AKMT3, ELAVL2, EP300, EPHB2, ERBB4, ERC2, ESR1, ESR2, ESRRG, ETV1, EXD3, EYS, FADS1, FADS2, FAM120A, FAM120AOS, FANCL, FEN1, FES, FHIT, FLRT1, FOXP1, FOXP2, FURIN, GABRA1, GIGYF2, GINM1, GMPPB, GPC5, GPC6, GPR137, GPR155, GPX1, GRIA1, GRM5, GRM7, GRM8, GTF2IRD1, H1-5, H2AC11, H2AC14, H2AC16, H2BC13, H2BC15, H3C11, H3C12, H4C13, HARS1, HARS2, HERC1, HMGN4, HS6ST3, HSPA1A, HSPD1, HSPE1-MOB4, IGSF6, IHO1, IK, INPP4B, INSYN1, IP6K1, IPO11, ITGB6, ITIH4, KATNA1, KCNJ13, KDM2B, KDM3A, KIAA1143, KIF15, KIF2A, KIF5A, KIRREL3, KLC1, KLHDC8B, L3MBTL2, LAMB2, LATS1, LIN28B, LINGO1, LRFN5, LRMDA, LRP1B, LRP4, LRRC3B, LSAMP, LST1, LTBP3, MACROD1, MAD1L1, MAGI2, MAML3, MARK3, MBNL1, MED19, MED24, MEF2C, MEGF11, METTL1, METTL9, MFAP3, MIER1, MLEC, MOB4, MPPED2, MR1, MSANTD1, MST1, MUSTN1, MYBPC3, MYRF, NAA11, NCAM1, NCOA5, NCS1, NDUFS3, NEGR1, NEK7, NICN1, NKAPL, NOL4L, NRDC, NRG1, NRXN1, NT5DC2, NTM, NUP43, OLFM4, OPCML, OR12D3, OR2B2, OR9Q1, OS9, OTOA, OTX2, P4HTM, PACRG, PAX5, PAX6, PCDH9, PCDHA1, PCDHA2, PCDHA3, PCDHA4, PCDHA5, PCDHA6, PCLO, PCMT1, PCNP, PDCL2, PDE4B, PER1, PGBD1, PHF2, PIP4P2, PLA2R1, PLCG1, PLCL1, PMFBP1, POGZ, PPP2R2B, PPP3CC, PPP6C, PRDM5, PRKAR2A, PRKN, PRMT6, PROX2, PRR16, PRSS16, PSEN2, PSORS1C1, PSORS1C2, PTCH1, PTPMT1, PTPRD, QRICH1, RAB27B, RABEPK, RAD51, RANGAP1, RBFOX1, RBKS, RBM14-RBM4, RBM4, RBM5, RBMS1, RCN1, RERE, RFTN2, RHOA, RMDN3, RNF123, ROBO2, RPS6KA5, RPS6KL1, RSRC1, RTN1, SALL1, SAMD3, SAMD5, SAMD8, SCAI, SCYL1, SDK1, SELENOH, SEMA6D, SERPING1, SF3B1, SFMBT1, SGCD, SGCZ, SGIP1, SHANK2, SHISA9, SHOX2, SLC17A3, SLC35D1, SMYD3, SNORC, SORCS3, SOX5, SP9, SPMIP7, SPPL3, SPRY2, STAB1, STAU1, STIMATE, STIMATE-MUSTN1, STK24, STK32A, STRA6, SUDS3, TAFA2, TAL1, TAOK3, TBC1D21, TBCA, TCAIM, TCF4, TCTA, TEF, TENM2, TMEM106B, TMEM107, TMEM161B, TMEM165, TMEM258, TMEM42, TMX2, TOB2, TOPAZ1, TOX, TRAF3, TRAIP, TRIM27, TRIM32, TRMT10C, TRMT61A, TSFM, TSPAN31, TTC12, TYR, UBA7, UBE2M, USP19, USP3, USP4, VAMP2, VRK2, WDR55, WHR1, XRCC3, YLPM1, ZBTB37, ZC3H7B, ZCCHC7, ZDHHC5, ZFHX3, ZFHX4, ZKSCAN3, ZKSCAN4, ZKSCAN7, ZKSCAN8, ZMAT2, ZMYND8, ZNF165, ZNF184, ZNF197, ZNF322, ZNF35, ZNF423, ZNF445, ZNF501, ZNF502, ZNF536, ZNF638, ZNF660, ZNF852, ZSCAN12, ZSCAN16, ZSCAN31, ZSCAN9
